Source: Rummagene, which extracts columns of genes from supplementary tables. Genes are given as human symbols even where the study used another organism, and not in the table's order.

Genes (13): ABCC9, ACTC1, ACTN2, CTF1, DES, HOPX, LDB3, LMNA, MYBPC3, MYH7, SGCD, TCAP, VCL
Column: 13073_2015_191_MOESM3_ESM.xlsx-NA12878-05-Gaps-Total_low_regions

Genes (19): ABCC9, ACTC1, ACTN2, CSRP3, CTF1, DES, EMD, HOPX, LDB3, LMNA, MYBPC3, MYH7, PLN, SGCD, TCAP, TNNI3, TNNT2, TPM1, VCL
Column: 13073_2015_191_MOESM3_ESM.xlsx-NA12878-PerExonQC-Gene

Genes (14): ADGRV1, ARX, CACNA1A, CASQ2, CHGA, CLCN2, CSMD3, KCNAB2, KCNT1, RELN, SCN1A, TBC1D24, TPP1, UGT1A7
Column: 13073_2015_191_MOESM1_ESM.xlsx-NA12878-05-Gene

Paper: PMC4515933
